Paper: PMC3297683
Source: Rummagene, which extracts columns of genes from supplementary tables. Genes are given as human symbols even where the study used another organism, and not in the table's order.

Column: v1.xml-Table_1-Unnamed_0
Genes (5): CDK6 NLK PLK2 SIK3 TEX14
